Paper: PMC10864622
Gene lists read by software from the paper's tables and supplementary files (Rummagene). Names were converted to human gene symbols, whatever the organism studied; row order is not kept.

Column: Table_2.XLSX-Table_1-Table_S2_Heterogeneity_and_horizontal_pleiotropy_tests_of_forty-one_inflammatory_cytokines_on_Atopic_Dermatitis; Table_5.XLSX-Table_1-Table_S5_Heterogeneity_and_horizontal_pleiotropy_tests_of_forty-one_inflammatory_cytokines_on_Psoriasis; Table_8.XLSX-Table_1-Table_S8_Heterogeneity_and_horizontal_pleiotropy_tests_of_forty-one_inflammatory_cytokines_on_Vitiligo
Genes (23): CCL2, CCL27, CCL5, CCL7, CSF1, CSF3, CXCL1, CXCL9, HGF, IL10, IL13, IL17A, IL18, IL2, IL4, IL5, IL6, IL7, IL9, KITLG, MIF, TNFSF10, VEGFA
